Paper: PMC9294756
Gene lists read by software from the paper's tables and supplementary files (Rummagene). Names were converted to human gene symbols, whatever the organism studied; row order is not kept.

Column: 12864_2022_Article_8754.nxml--Gene_group
Caption: of these were downregulated, namely ATG4C, DRAM2, DCT, EPG5, APAF1, NBR1 and FUNDC1 (Table **6**)  Differentially expressed genes associated with autophagy. TND = transcript not detectedlog2 Fold ChangeAutophagy-related GenesATG4DBNIP3DCTDRAM2EPG5FXR2NBR1SOGA1SSNA1FUNDC1Autophagy and cell death regulating genesGAS2L1GAS2L3GAS7GAS8MAD1L1MAD1L2GADD45GGADD45BFAIM2NUPR1APAF1
Genes (23): HBEGF, IL10RA, IL15RA, IL16, IL17B, IL17RE, IL21R, IL27, IL27RA, IL31RA, IRAK1, IRAK3, IRAK4, TNFRSF11A, TNFRSF13B, TNFRSF13C, TNFRSF18, TNFRSF21, TNFRSF9, TNFSF12, TNFSF13, TRAF7, VEGFA

Column: 12864_2022_Article_8754.nxml--Chemokine
Genes (8): CCL2, CCL21, CCL26, CCL4, CXCL10, CXCL13, CXCL2, CXCL8

Column: 12864_2022_Article_8754.nxml--Gene
Genes (10): ADRM1, CTSS, PSMC1, PSMC3, PSMC5, PSMD3, PSMD4, PSME4, SEL1L, SEL1L3

Column: 12864_2022_Article_8754.nxml--Unnamed_0
Genes (20): APAF1, ATG4D, BNIP3, DCT, DRAM2, DRC4, EPG5, FAIM2, FUNDC1, FXR2, GADD45B, GADD45G, GAS2L1, GAS2L3, GAS7, MAD1L1, MTCL2, NBR1, NUPR1, SSNA1

Column: 12864_2022_8754_MOESM6_ESM.xlsx-Signaltransduction-Supplementary_Table_3_Signal_transduction_and_transcription_genes_TND_transcript_not_detected
Caption: genes required for macrophage activation in the medium and high dose groups (Supplementary Table **3**)  Additional file 6
Genes (57): CEBPB, CEBPD, FOSB, FOSL1, FOSL2, GNPTAB, IRF2BP1, IRF3, IRF4, IRF5, IRF7, IRF8, JUNB, MAP2K3, MAP2K4, MAP2K6, MAP3K1, MAP3K10, MAP3K14, MAP3K2, MAP3K5, MAP3K6, MAP3K9, MAP4K2, MAP4K4, MAPK1, MAPK6, MAPK7, MAPK8, MAPK8IP3, MAPK9, MAPKAP1, MAPKAPK2, MEF2B, MEF2C, MEF2D, SMAP2, SOCS3, SOCS4, SOCS7, TAB3, USP1, USP14, USP20, USP24, USP25, USP33, USP34, USP35, USP37, USP4, USP44, USP45, USP47, USP48, USP7, USP9X
